Gene lists read by software from the paper's tables and supplementary files (Rummagene). Names were converted to human gene symbols, whatever the organism studied; row order is not kept.

Genes (20): MAFB, FCGR2A, SHTN1, BST1, IRF8, PTPN22, CYBC1, LITAF, CYRIB, RGS1, CTSH, PLEK, IL33R, TPCN2, MTHFD1, SIRPA, CERS6, HMGA1, IRF5, PSRC1
Column: msb201224-s5.xls-Sheet3-Reported_Gene_s; msb201224-s5.xls-Sheet3-Reported_Gene_s_1
Caption: Supplementary Table S5

Genes (10): CASP1, ANXA1, CXCR4, CENPA, S100A8, LCP1, GPNMB, COL6A3, C1QB, NCF2
Column: msb201224-s9.xls-SI-Table8_drivers151_downstream-Unnamed_10
Caption: Supplementary Table S9

Genes (32): HLA-DRB1, S100A6, IL6, GPR65, ACP5, PRC1, PTPRO, PTPRC, SLC2A2, ITGAX, FCGR2B, KIF11, INPP5D, LY86, PLEK, RAC2, CD48, CCL2, MRC1, CD53, MAD2L1, RGS1, COTL1, MKI67, DOCK8, APBB1IP, SLC11A1, GPR137B, EGR2, SYK, AIF1, SOD2
Column: msb201224-s10.xls-SI-Table9_keydriver-GwasCatalog-Unnamed_1
Caption: Supplementary Table S10

Paper: PMC3421440
